Paper: PMC13645737
Gene lists read by software from the paper's tables and supplementary files (Rummagene). Names were converted to human gene symbols, whatever the organism studied; row order is not kept.

Column: 42003_2026_11096_MOESM5_ESM.xlsx-Sheet1-Supplementary_Data_2_-_List_of_features_in_predictive_models; 42003_2026_11096_MOESM5_ESM.xlsx-Sheet1-Unnamed_2
Genes (143): APLP1, MYBL2, PHYHIP, PCDH18, SPP1, ZBTB43, CDO1, CSDC2, ID4, NPY1R, TNN, CD300LG, SPAG5, COLGALT2, CCL18, TUBA8, COL14A1, CHST9, RERGL, TACO1, FAM178B, SYNPO2L, CEMIP, MMP16, RASL12, CDH3, ABCA9, SRPX, FZD10, USHBP1, PIGR, GRIK2, HECW1, DIO3, CLSTN2, GEM, THBS4, PROM1, TNNT3, MYBPC1, CD24, CLC, BOC, GIPC2, IFI27, MFAP4, SCRG1, SLC2A1, YPEL4, H4C3, CD1E, PANX2, CENPI, TIMP3, CILP, CIROZ, RBM12, OGN, MAP2K5, MUCL1, PCDHGC5, LYZ, FOXD3, EPPK1, CYP27C1, PKDCC, TIPE3, KRT5, PPP1R1A, VMP1, ADAMTS4, KLK5, PTCH2, GPR179, OSER1, MAL, CA2, ULBP2, SP5, EXO1, KCNG3, GRIK4, FBLN1, BAHCC1, MOV10L1, IGFBP6, RNASE4, SAA2, PLA2G2A, KLK1, TP63, NCR3LG1, CNTFR, SOX6, RASIP1, PSD, EBF3, CXCL2, MEOX2, ABCA8, BCL2L10, ABCB1, S100B, MAOA, C9, ANGPTL1, EFEMP1, SUSD4, HSD17B2, CA3, CST2, PEAR1, CABP1, KL, HRK, ALX4, CH25H, BUB1, SCN4B, MCM10, BHLHE22, NRG3, ADAM33, NIBAN2, CCDC80, SLITRK6, SCARA5, KIF4A, MAB21L1, ALPK2, PEX5L, SOSTDC1, CALML3, CAPN6, TREM1, TEX14, GABRB3, FXYD1, CD1C, STARD3, SATB1, CXCL1, GPT

Column: 42003_2026_11096_MOESM6_ESM.xlsx-Fig_3A-Gene_name
Genes (39): RREB1, FOXA1, KIDINS220, SF3B1, ARHGAP35, CHD6, ARID1A, TBX3, SMARCC2, MAP3K1, PIK3CA, DYNC1H1, NKAP, NCOA3, ZFP36L1, TP53, GNA11, RNF213, DSP, CD276, PIEZO1, MYH9, SCUBE2, PTEN, PLXNB2, DIP2C, POLR2A, INTS1, NAT10, LARS1, WNK4, ITSN2, CDH1, CBFB, GATA3, AKT1, TEP1, CLTC, NCOR1

Column: 42003_2026_11096_MOESM6_ESM.xlsx-Fig_3D-Gene
Genes (5): GATA3, TP53, CDH1, PIK3CA, MAP3K1

Column: 42003_2026_11096_MOESM6_ESM.xlsx-Fig_4F-Kinase_Gene; 42003_2026_11096_MOESM6_ESM.xlsx-Fig_4F-ID_KINASE
Genes (11): PRKAA2, PRKAA1, SGK1, RPS6KB1, RPS6KB2, PAK1, LATS1, PRKG1, MAPKAPK2, AKT1, PRKACA

Column: 42003_2026_11096_MOESM6_ESM.xlsx-Fig_4F-Substrate_Gene
Genes (74): CEP131, SLC9A1, PRKAR2B, PLEC, LSP1, NCBP1, TIAM1, CAMKK1, GFPT1, PEA15, SRC, LMNA, CAD, TRIM28, HSPB6, CTNNB1, GSK3B, URI1, LRRK2, CTTN, NDRG1, BAIAP2, RPS6, LIPE, RUNX2, ARHGEF2, PPP2R5D, MARK3, TSC2, EMSY, TBC1D4, PDE3A, ZFP36L1, ACACA, ARHGEF6, RPTOR, FLNC, GLI3, CARHSP1, PLIN1, PXN, FOXO3, VIM, LCP1, PSMD11, NDRG2, STMN1, PRKAA1, KHSRP, CSNK1E, DNAJC5, YAP1, PARN, PFKFB2, AKT1S1, CBY1, NCOA3, CDK16, BAD, CDKN1B, PTPN7, TPPP, NEDD4L, RCSD1, MAPT, LASP1, IRS1, PIKFYVE, RAF1, HSPB1, ARHGEF7, KLC2, PDCD4, TAGLN2

Column: 42003_2026_11096_MOESM6_ESM.xlsx-Fig_4H-KINASE
Genes (33): MAP2K1, MAPK8, PRKG1, GSK3B, CDK5, CDK2, AURKB, MAPK3, CHEK1, RPS6KB1, MAPK14, CSNK2A1, MAPKAPK2, CDK1, CAMK2A, PRKAA1, PRKCD, PRKD1, PAK1, PRKCB, PRKCA, AKT1, SGK1, PLK3, SRC, MAPK1, PRKACA, PRKCE, MAPK9, RPS6KA1, RPS6KA3, MTOR, PLK1

Column: 42003_2026_11096_MOESM6_ESM.xlsx-Fig_5C-Gene_name
Genes (155): GGA2, USO1, HMGCR, SSR1, TBK1, ETF1, RDH11, HSP90B1, SLC1A5, COPS5, PSME3, PSMC6, NUFIP1, LGMN, EBP, GTF2H1, GSR, SQLE, IFI30, SLC7A5, TUBA4A, NAMPT, PPIA, RAB1A, FKBP2, PSMC2, IFRD1, GCLC, PRDX1, UBE2D3, HMGCS1, NMT1, IDI1, ACACA, GAPDH, SLC6A6, AK4, PPA1, IMMT, YKT6, CYP51A1, PLK1, UNG, PNO1, HSPD1, SEC11A, RRM2, CDKN1A, SORD, PSMG1, PSPH, HSPA4, ACSL3, ABCF2, SC5D, CACYBP, CALR, ACTR3, PDAP1, BUB1, AURKA, ENO1, SLC37A4, TOMM40, ARPC5L, GLA, PSMD13, GSK3B, QDPR, HSPA5, PLOD2, ERO1A, NFKBIB, TES, SYTL2, SDF2L1, NUP205, PSMC4, PSMD14, LTA4H, ELOVL5, HK2, FADS1, GMPS, PSMD12, UCHL5, SLC2A1, DHCR7, TMEM97, PSMB5, IGFBP5, PITPNB, NFYC, IDH1, NUPR1, G6PD, CANX, SERPINH1, PGM1, PNP, SCD, HSPA9, DHFR, PGK1, RPN1, TUBG1, ME1, TPI1, RRP9, CORO1A, TFRC, GBE1, DDX39A, TM7SF2, P4HA1, GPI, TXNRD1, TCEA1, PSMA3, ATP2A2, UFM1, PSAT1, MCM2, PSMA4, CYB5B, ALDOA, ACTR2, ASNS, RPA1, MTHFD2, STIP1, GLRX, MAP2K3, CCT6A, ATP6V1D, DHCR24, GOT1, HPRT1, FDXR, EEF1E1, LDLR, EIF2S2, SQSTM1, PFKL, CTSC, ACLY, LDHA, CD9, HMBS, MCM4, M6PR, PHGDH, HSPE1, ADD3, SHMT2
